Paper: PMC8393692
Gene lists read by software from the paper's tables and supplementary files (Rummagene). Names were converted to human gene symbols, whatever the organism studied; row order is not kept.

Column: v1.xml-Table_2-Gene_Name
Genes (151): ABCC9, ABCG5, ABCG8, ACTN2, AKAP9, ALMS1, ANK2, ANKRD1, APOA4, APOA5, APOB, APOC2, APOE, BAG3, BRAF, CACNA1C, CACNA2D1, CACNB2, CALR3, CASQ2, CAV3, CAVIN4, CBL, CETP, COL3A1, COL5A1, COL5A2, COX15, CREB3L3, CRELD1, CRYAB, CSRP3, CTF1, DES, DMD, DOLK, DPP6, DSC2, DSG2, DSP, DTNA, EFEMP2, ELN, EYA4, FBN1, FBN2, FHL1, FHL2, FKRP, FKTN, FXN, GAA, GATAD1, GCKR, GJA5, GLA, GPD1L, GPIHBP1, HADHA, HCN4, HFE, HSPB8, ILK, JAG1, JPH2, JUP, KCNA5, KCND3, KCNE1, KCNE2, KCNE3, KCNH2, KCNJ5, KCNJ8, KCNQ1, KLF10, KRAS, KRT17, LAMA2, LAMA4, LAMP2, LDB3, LDLR, LDLRAP1, LMF1, LMNA, LPL, LTBP2, MAP2K2, MIB1, MYBPC3, MYH6, MYH7, MYL3, MYLK, MYLK2, MYO6, MYPN, NEXN, NOTCH1, NPPA, PCSK9, PDLIM3, PKP2, PRDM16, PRKAG2, PTPN11, RAF1, RANGRF, RBM20, RYR1, RYR2, SALL4, SCN1B, SCN2B, SCN4B, SCN5A, SCO2, SDHA, SGCB, SGCD, SGCG, SHOC2, SLC25A4, SLC2A10, SMAD3, SMAD4, SNTA1, SOS1, SREBF2, TBX3, TBX5, TCAP, TGFB2, TGFB3, TGFBR1, TGFBR2, TMEM43, TMPO, TNNT2, TPM1, TRDN, TRIM63, TRPM4, TTN, TTR, TXNRD2, VCL, ZBTB17, ZHX3, ZIC3
